Paper: PMC8455821
Source: Rummagene, which extracts columns of genes from supplementary tables. Genes are given as human symbols even where the study used another organism, and not in the table's order.

Column: fmed-08-725072.nxml--Unnamed_0
Caption: STRING interaction network with the known interactors of SspH2 (PFN1 and−2) lined in pink (**Table 1**)  Overview of literature confirmed SspH2 interactorsSUGT1NOD1PFN1PFN2FLNA
Genes (5): FLNA, NOD1, PFN1, PFN2, SUGT1

Column: Table_2.XLSX-Table_S2-Unnamed_2
Caption: To enable trapping of S. Typhimurium SspH**2**  Virotrap Gag-SspH2 co-enriched significant hits (p<0.05) using Limma  Click here for additional data file
Genes (24): BROX, CHMP1A, CHMP3, DIAPH1, DNAJB6, ENAH, HSP90AA1, HSP90AB1, HSPB1, IST1, KIRREL1, MITD1, NCR3LG1, PFN1, PFN2, RAB10, SDCBP, SLC19A2, SLC3A2, SLC7A5, STIP1, UEVLD, ULK3, WDR6

Column: Table_1.XLSX-Table_S1-T_Gene_names
Caption: Out of the total of 620 unique protein identifications in the complete Virotrap dataset (**Supplementary Table 1**)  Virotrap protein identifications after removal of contaminants, reversed hits and identifications only made by site  Click here for additional data file
Genes (491): ABCE1, ACP1, ACTR2, ADAM10, ADGRL2, AHCY, AIP, ALCAM, ALDOA, AMOT, ANTXR1, ANXA11, ANXA5, ANXA6, ANXA7, APOB, APOC3, APP, APRT, ARF4, ARF5, ARF6, ARHGDIA, ARRDC1, ASS1, ATP1A1, ATP1B1, ATP1B3, ATP5F1B, ATP6V0D1, AURKA, AURKB, AZGP1, BAG5, BPNT2, BROX, BSG, CAB39, CACNA2D1, CALM3, CANX, CAPZB, CASP14, CC2D1A, CCT2, CCT3, CCT4, CCT5, CCT7, CCT8, CD151, CD276, CD2AP, CD320, CD46, CD47, CD58, CD59, CD63, CD81, CD82, CD9, CD99, CDC42, CDC6, CDK1, CDSN, CEP55, CES4A, CFAP410, CFL1, CFL2, CHMP1A, CHMP1B, CHMP2A, CHMP2B, CHMP3, CHMP4A, CHMP4B, CHMP5, CKB, CLDN12, CLDND1, CLIC1, CLTC, CMTM7, CNIH4, CNP, COPS3, CPNE2, CPNE3, CPNE8, CROCC, CSNK1A1, CSPG4, CSTA, CTDSP1, CXADR, CYB5B, CYSTM1, DAG1, DCD, DDX1, DDX20, DHFR, DIAPH1, DIP2B, DNAJA1, DNAJA2, DNAJB1, DNAJB6, DNAJC5, DNAJC7, DSG1, DSG2, DSP, DSTN, EDIL3, EEF1B2, EEF1G, EEF2, EFNB1, EHD1, EHD4, EIF4H, ENAH, ENO1, EPB41L2, ERH, ERP44, EZR, F11R, F13A1, FABP5, FARSA, FASN, FERMT2, FKBP1A, FLNA, FRAS1, FTSJ1, FYN, GALK1, GANAB, GAPDH, GAPDHS, GDI2, GEMIN4, GGCT, GLIPR2, GNA13, GNAI2, GNAI3, GNAQ, GNAS, GNG12, GNG5, GOLGA7, GOLM1, GPC4, GRB2, GSTP1, H4C1, HBA1, HGS, HLA-B, HLA-C, HNRNPD, HNRNPK, HNRNPU, HRAS, HSP90AA1, HSP90AB1, HSP90B1, HSPA5, HSPA6, HSPA8, HSPB1, IGF2BP1, IGSF3, IGSF8, IMPDH2, IRS4, IST1, ITCH, ITGA4, ITGB1, ITGB6, ITM2B, ITM2C, JAM3, JUP, KATNAL2, KHNYN, KIAA0319L, KIF23, KIRREL1, LANCL1, LDHA, LDHB, LDLR, LIMS1, LMAN1, LMAN2, LRRC57, LSR, M6PR, MAP7D1, MAPK1IP1L, MAPRE2, MARCKS, MARCKSL1, MARK2, MBLAC2, MCAM, MEOX1, MFGE8, MIF, MITD1, MLF2, MOV10, MOXD1, MPZL1, MSN, MTHFD1, MVB12A, MVB12B, MYADM, MYH10, MYH14, MYH9, MYL6, NAT2, NCR3LG1, NCSTN, NDFIP2, NDRG1, NECTIN2, NECTIN3, NEDD4L, NEFM, NHERF1, NOTCH2, NPTN, NRAS, NRP1, NRP2, NRSN2, NWD1, P4HB, PABPC4, PACC1, PACSIN2, PACSIN3, PAICS, PAK4, PCBP1, PCBP2, PDCD6, PDCD6IP, PDIA4, PDIA6, PDYN, PEBP1, PEF1, PFN1, PFN2, PGRMC1, PHB2, PHGDH, PHIP, PKM, PLD3, PLK1, PLS3, PLSCR1, PPIA, PPIB, PPIH, PPIL1, PRDX1, PRDX6, PRMT5, PRNP, PROCR, PRSS3, PSMA1, PSMA3, PSMA4, PSMA6, PSMB1, PSMB2, PSMB5, PSMB6, PSMC1, PSMC2, PSMC3, PSMC6, PSMD1, PSMD11, PSMD13, PSMD3, PSMD8, PTGFRN, PTK7, PTPRF, RAB10, RAB13, RAB14, RAB21, RAB23, RAB35, RAB5A, RAB5B, RAB5C, RAB7A, RAB9A, RACGAP1, RACK1, RAD23B, RALA, RALB, RAN, RANBP1, RAP1A, RAP1B, RAP2A, RAP2B, RAP2C, RDX, RHEB, RHOG, RNF115, ROBO1, RPL11, RPL13, RPL14, RPL18, RPL27, RPL27A, RPL34, RPL35A, RPL4, RPL7, RPL7A, RPL8, RPLP2, RPS11, RPS16, RPS18, RPS2, RPS3, RPS4X, RPS9, RPSA, RRAS2, RTCB, RTN4RL2, RTRAF, RUVBL1, RUVBL2, S100A9, SCAMP1, SCAMP2, SCAMP3, SCAMP4, SCYL2, SDCBP, SDCBP2, SEC22B, SERINC1, SERINC3, SETDB1, SF3B6, SHROOM3, SKP1, SLC12A2, SLC16A1, SLC19A1, SLC19A2, SLC1A3, SLC1A5, SLC20A1, SLC20A2, SLC29A1, SLC2A1, SLC38A1, SLC38A2, SLC39A10, SLC39A14, SLC3A2, SLC44A1, SLC44A2, SLC5A6, SLC6A15, SLC7A1, SLC7A2, SLC7A5, SLITRK5, SMN1, SMPDL3B, SNAP23, SND1, SNF8, SNRNP70, SNRPD3, SNX18, SNX9, SPTAN1, SPTBN1, SRC, SRI, SRP9, SSR4, STAM, STEAP3, STIP1, STOM, STUB1, STX10, STX12, STX4, STXBP3, SUGT1, SURF4, SVIP, SYNGR2, SYPL1, TAGLN2, TCP1, TENM3, TFRC, TLN1, TM9SF2, TMED10, TMED5, TMED9, TMEM33, TMEM9, TOLLIP, TOM1, TOM1L1, TPI1, TPP2, TRIM23, TRIM32, TSG101, TSLIG3A, TSPAN14, TSPAN3, TSPAN4, TSPAN6, TSPAN7, TSPAN9, TTLL11, TTYH3, TUBA4A, TXN, UBA1, UBE2M, UBXN1, UEVLD, ULK3, UPF1, VASP, VCP, VIM, VPS25, VPS28, VPS35, VPS37B, VPS37C, VPS37D, VPS4A, VPS4B, VTA1, WBP2, WDR59, WDR6, WDR77, YBX1, YES1, YIPF6, YKT6, YWHAB, YWHAE, YWHAG, YWHAQ, YWHAZ, ZC3HAV1, ZCCHC3
